Paper: PMC9510772
Source: Rummagene, which extracts columns of genes from supplementary tables. Genes are given as human symbols even where the study used another organism, and not in the table's order.

Column: DataSheet1.DOCX-1-Unnamed_0
Caption: Click here for additional data file
Genes (8): TLR1, GPI, DPYS, DPYD, PRKCQ, MMP2, LYN, PCSK9
